Source: Rummagene, which extracts columns of genes from supplementary tables. Genes are given as human symbols even where the study used another organism, and not in the table's order.

Genes (5): CD19, CD5, HAVCR1, PTPRC, SDC1
Column: 5_2017_Article_469.nxml--Phenotype

Paper: PMC5688216
